Source: Rummagene, which extracts columns of genes from supplementary tables. Genes are given as human symbols even where the study used another organism, and not in the table's order.

Genes (5): KCNQ5, ATIC, NPM1, PIGB, WDR37
Column: biology-13-00487.nxml-Table_1-Gene

Paper: PMC11273384
